Paper: PMC10811556
Source: Rummagene, which extracts columns of genes from supplementary tables. Genes are given as human symbols even where the study used another organism, and not in the table's order.

Column: jamanetwopen-e2353244-s001.pdf-0-Gene_name
Genes (15): ASXL1 ASXL2 BCOR BCORL1 BRAF BRCC3 CBL CBLB CEBPA CREBBP CSF1R CSF3R CTCF CUX1 DNMT3A

Column: jamanetwopen-e2353244-s001.pdf-1-Unnamed_0
Genes (21): EED EP300 ETNK1 ETV6 EZH2 FLT3 GATA1 GATA2 GATA3 GNA13 GNAS GNB1 IDH1 IDH2 IKZF1 IKZF2 IKZF3 JAK1 JAK2 JAK3 KDM6A

Column: jamanetwopen-e2353244-s001.pdf-2-KIT
Genes (19): KMT2A KRAS LUC7L2 MPL NF1 NPM1 NRAS PDS5B PDSS2 PHF6 PHIP PPM1D PRPF40B PRPF8 PTEN PTPN11 RAD21 RUNX1 SETBP1

Column: jamanetwopen-e2353244-s001.pdf-3-SETD2
Genes (12): SETDB1 SF1 SF3A1 SF3B1 SMC1A SMC3 SRSF2 STAG1 STAG2 SUZ12 TET2 TP53
